Paper: PMC2768969
Gene lists read by software from the paper's tables and supplementary files (Rummagene). Names were converted to human gene symbols, whatever the organism studied; row order is not kept.

Column: gb-2009-10-9-236.nxml--Gene
Caption: SGENE used the Illumina HumanHap300 and HumanHap550 BeadChips. There is relatively little overlap (around **1**)  Chromosome 6 P-values from ISC, MGS, SGENE and combined analysisSLC17A1SLC17A3BTN2A2HIST1H2BJHIST1H2AHPRSS16DKFZp686G2037ZNF184BC035101HIST1H2BLZNF165PGBD1RPP21C6orf15PSORS1C1NOTCH4C6orf10HLA-DQA1
Genes (16): BTN2A2, C6orf15, H2AC12, H2BC11, H2BC13, HLA-DQA1, NOTCH4, PGBD1, PRSS16, PSORS1C1, RPP21, SLC17A1, SLC17A3, TSBP1, ZNF165, ZNF184
